Gene lists read by software from the paper's tables and supplementary files (Rummagene). Names were converted to human gene symbols, whatever the organism studied; row order is not kept.

Genes (7): SOX10, CD99, MUC4, STAT6, CD68, CD34, SMN1
Column: ott-13-6819.nxml--Antibodies
Caption: various antibodies. The antibody clones, their working dilutions, and commercial sources are listed in **Table 1**  Antibodies Used in This CaseSTAT6CD34CD99BCL-2CD68Ki-67SMAEMAS-100MUC-4SOX10

Paper: PMC7367732
